Paper: PMC5562048
Gene lists read by software from the paper's tables and supplementary files (Rummagene). Names were converted to human gene symbols, whatever the organism studied; row order is not kept.

Column: mmr-16-02-1232.nxml--Cross_talk_gene
Caption: (shared by four pathways); UGT2B17, CLDN1, ADH1B, CYP2C18, and CDK4 (shared by three pathways) (**Table II**)  Connected pathway numbers of the cross talk genesADH1BALDH3A1COL4A1CLDN3ADH7CLDN7ADH1B CYP2C18 CDK4CDK4
Genes (8): E2F3, CLDN4, MCEE, UGT2B17, UGT2B10, CLDN1, GSTA2, ACAT1

Column: mmr-16-02-1232.nxml--Cross_talk_gene_1
Genes (7): CDK4, CLDN7, ADH1B, CLDN3, ALDH3A1, COL4A1, ADH7
